Gene lists read by software from the paper's tables and supplementary files (Rummagene). Names were converted to human gene symbols, whatever the organism studied; row order is not kept.

Genes (10): C2 C3 C4A C5 C6 C7 C9 NDUFB6 PLAC8 SUPT20H
Column: v1.xml-TABLE_X-Unnamed_0; v1.xml-TABLE_XI-Unnamed_0; v1.xml-TABLE_XII-Unnamed_0; v1.xml-TABLE_XIII-Unnamed_0

Paper: PMC3694441
